Source: Rummagene, which extracts columns of genes from supplementary tables. Genes are given as human symbols even where the study used another organism, and not in the table's order.

Genes (250): AHR, ALX3, ARID1A, ARID2, ARID3A, ARIH1, ARNT2, ARX, ASCL1, ASCL3, ATF2, ATF5, ATF6, ATG4A, ATOH1, BARHL1, BAZ1A, BDP1, BHLHE22, BHLHE23, CAMTA1, CDC5L, CDX4, CEBPB, CEBPG, CEBPZ, CHD7, CIC, CREB1, CREB3L2, CREB5, CROCC, CRX, CTNNB1, DBP, DLX5, DMAP1, DMRT3, DMRTA1, DNAJC1, DNAJC2, DNTTIP1, DPF2, DR1, DRAP1, E2F3, E2F5, EBF1, EDF1, EEA1, EGR1, EHF, ELF1, ELK3, EMX1, EMX2, EN2, ERG, ETV2, EVX2, FEV, FEZF2, FLI1, FOXA1, FOXB1, FOXC1, FOXD3, FOXF2, FOXG1, FOXO3, FOXP4, GATA1, GATA2, GFI1, GLI3, GMEB1, GMEB2, GRM1, GSC, HES1, HHEX, HMG20A, HMGB2, HNF4A, HNF4G, HOXA11, HOXB1, HOXB5, HOXB7, HSF1, INSM2, IRX3, ISL2, KCMF1, KDM5B, KIN, KLF3, KLF4, KLF8, LECT2, LHX1, LHX2, LHX9, LMX1B, MAX, MBNL2, MEF2A, MEIS2, MKRN1, MLX, MNX1, MSX1, MTA3, MYF6, MYNN, NACA, NCOR1, NEFH, NEUROD1, NFE2L2, NFIC, NFIL3, NFYB, NHLH1, NKX2-1, NKX2-2, NKX2-3, NKX2-5, NKX6-1, NPAS3, NR1D1, NR1D2, NR1H3, NR2E1, NR2E3, NR2F1, NR4A2, NR5A2, NR6A1, ONECUT2, OSR2, OTX1, OTX2, PAX1, PAX2, PAX3, PAX5, PAX6, PAX7, PBX1, PBX2, PHACTR2, PHOX2A, PIAS1, PITX1, POLE3, POLE4, POU2F3, POU3F3, POU4F3, PRDM1, PRDM14, PRDM16, PRG4, PROP1, PROX1, PTF1A, RAX, RBM22, RBPJ, RBSN, RCOR1, RCOR3, RERE, RORB, SF3A2, SIX1, SIX3, SLC35H1, SMAD1, SMAD4, SMAD5, SMAD9, SMARCA1, SMARCC1, SMARCE1, SNAI2, SNAPC4, SOX11, SOX2, SOX21, SOX8, SP3, SP4, SPDEF, SREBF2, SRF, SSRP1, STAT6, TBX2, TBX20, TBX21, TBX6, TCF21, TCF3, TEAD4, TFAM, TFAP2E, TFAP4, TFDP1, TUT7, TWIST1, U2AF1, VAX2, VDR, VPS72, VSX2, XBP1, YBX1, YBX3, ZBED4, ZDHHC11, ZDHHC14, ZDHHC17, ZDHHC2, ZDHHC6, ZDHHC8, ZFHX4, ZFP36, ZGPAT, ZIC1, ZMAT2, ZNF107, ZNF142, ZNF207, ZNF227, ZNF25, ZNF277, ZNF280D, ZNF32, ZNF404, ZNF423, ZNF503, ZNF593, ZNF598, ZNF622, ZNF655, ZNF660, ZNF70, ZNF79
Column: pone.0020085.s009.xls-A_TFs_in_OrthoList_377-HUGO_ID
Caption: not annotated by wTF2.0 as having orthologs were also found (see Figure 5 and **Table S9A**)  Analysis of the worm transcription factor compendium, wTF2.0. A) wTF2.0 transcription factors found in OrthoList. B) wTF2.0 transcriptions factors not found in OrthoList. C) Distribution (by program) of TFs found in OrthoList, not scored as having human orthologs in wTF2.0. D) TFs found by all four programs used to compile OrthoList methods, but not scored as having human orthologs in wTF2.0. E) TFs found by single OrthoList programs, not scored as having human orthologs by wTF2.0.(XLS)  Click here for additional data file

Genes (144): ACIN1, ANP32B, AR, ASCL1, ASCL4, BACH1, BATF, BRD2, CATSPER1, CENPE, CLDND1, CLSPN, CYSLTR1, DLX5, DMBX1, DMRT1, DMRT2, DMRTA1, DMRTC2, DSPP, EOMES, ESR1, ESRRA, ESRRB, FBN2, FOXA3, FOXC1, FOXF2, FOXL1, FOXN4, FOXP2, GALM, GATA2, GATA3, GATA5, GATA6, GBX1, GCNA, GLI3, GSC, HES7, HNRNPC, HOXA3, HOXA6, HOXB3, HRC, HSF2, IP6K2, IVL, JUNB, JUP, KIF20B, KRT9, LHX5, MECOM, MEF2A, MGA, MUC16, MYH10, MYNN, NAV2, NEFH, NKX2-2, NR1D1, NR1H2, NR1H3, NR1H4, NR1I2, NR2C1, NR2C2, NR2E1, NR2E3, NR2F1, NR2F2, NR2F6, NR3C1, NR3C2, NR4A3, NR5A1, NR5A2, NUP210L, ONECUT1, ONECUT2, OSR2, OVOL1, PAX5, PAX6, PGR, POU2F1, PPARA, PPARD, PPIG, PRDM16, PRDM5, PRG4, PRRC2C, RAPH1, RARB, RARG, RORA, RXRA, RXRB, RXRG, SALL2, SATB1, SCAF11, SIX1, SIX5, SLURP1, SMAD6, SNAI3, SNAPC1, SP3, TBR1, TBX19, TBX22, TBX4, TBXT, TCF15, TCHH, TFAP2A, TFAP2C, TFAP2D, THRB, TLX2, TRIM32, USP42, VDR, ZBED4, ZBTB12, ZBTB33, ZDHHC21, ZFHX3, ZFHX4, ZFP1, ZFP36, ZFP36L1, ZFP36L2, ZFP62, ZHX3, ZIC2, ZIM3, ZNF276, ZSCAN2
Column: pone.0020085.s009.xls-B_TFs_not_in_OrthoList_557-HUGO_ID

Genes (16): BARHL1, DNAJC1, DNAJC2, HOXB1, HOXB5, KDM5B, LHX2, MEIS2, MKRN1, RORB, SMAD1, SMARCA1, SMARCC1, SSRP1, STAT6, ZDHHC6
Column: pone.0020085.s009.xls-D_OrthoList_only_all_programs-HUGO_ID

Genes (58): ALX3, ARIH1, ATF2, ATF5, ATOH1, BHLHE23, CEBPB, CREB5, CRX, CTNNB1, DBP, EGR1, EMX2, ERG, ETV2, EVX2, FOXB1, FOXC1, GATA1, GATA2, GMEB1, GMEB2, HMGB2, HNF4G, LECT2, MYNN, NEFH, NFE2L2, NFIL3, NKX2-5, NR1H3, PBX2, POLE3, PRG4, PROP1, RCOR1, RCOR3, SMAD4, SMAD9, SOX8, TBX2, TBX21, TBX6, VAX2, VDR, ZFP36, ZNF107, ZNF142, ZNF227, ZNF25, ZNF280D, ZNF32, ZNF404, ZNF423, ZNF503, ZNF655, ZNF660, ZNF70
Column: pone.0020085.s009.xls-E_OrthoList_only_one_program-HUGO_ID

Paper: PMC3102077
